Source: Rummagene, which extracts columns of genes from supplementary tables. Genes are given as human symbols even where the study used another organism, and not in the table's order.

Genes (11): AKIRIN1, ATP1B1, BNC2, CPA2, MAGI2, MIDEAS, SEMA7A, SGCZ, SLC7A10, TCF7L1, ZNF385B
Column: 41467_2021_26503_MOESM5_ESM.xlsx-EUR_Altai_0_3_GO-geneID
Caption: populations, including NLRC5 in East Asians, ATP1B1 in Europeans, CCR1/CCR3 in South Asians, and BCL**2**  Supplementary Data 2

Paper: PMC8556419
